Gene lists read by software from the paper's tables and supplementary files (Rummagene). Names were converted to human gene symbols, whatever the organism studied; row order is not kept.

Genes (14): AGAP3 AKR1C1 CACNB1 CDK2 CLMN DMKN NRG1 OGDHL POU4F1 PRMT1 PSMA7 RAB15 SNAI1 SYN2
Column: fimmu-15-1514613.nxml-Table_3-Gene

Genes (23): ADAM28 AKNA ARHGAP25 BACH2 BLK CCL21 CD180 CD19 CD27 CD38 CD79B CLEC17A CLEC9A CR2 FCRL2 GNG7 HLA-DOB MICAL3 MS4A1 PNOC SPIB TCL1A TNFRSF17
Column: Table1.xlsx-S2-Table_S2_List_of_23_types_of_Immune_signatures

Genes (25): AIM2 BIRC3 BRIP1 CCL20 CCL4 CCL5 CCNB1 CCR7 DUSP2 ESCO2 ETS1 EXO1 EXOC6 IARS1 ITK KIF11 KNTC1 NUF2 PRC1 PSAT1 RGS1 RTKN2 SAMSN1 SELL TRAT1
Column: Table1.xlsx-S2-Unnamed_1

Genes (26): ADRM1 AHSA1 C1GALT1C1 CCT6B CD37 CD3D CD3E CD3G CD69 CD8A CETN3 CSE1L GEMIN6 GNLY GPT2 GZMA GZMH GZMK IL2RB LCK MPZL1 NKG7 PIK3IP1 PTRH2 TIMM13 ZAP70
Column: Table1.xlsx-S2-Unnamed_2

Genes (30): ACP5 AQP9 BTN3A2 C1orf54 CARD8 CCL13 CCL18 CD209 CD33 CD36 CDK5 DBNL FABP1 FABP5 FADD IL10RB KLHL7 KLRF1 KRT80 LAMC1 LCORL LGALS1 LMNB1 MAPK7 MFAP3L MINPP1 MPL RPS24 RPS7 RPS9
Column: Table1.xlsx-S2-Unnamed_3

Genes (18): CD22 CYBB FCRL1 FCRL3 FCRL5 FCRLA HDAC9 HLA-DQA1 HVCN1 NCF1 NIBAN3 P2RY10 RUBCN SP100 STAP1 TAGAP TXNIP ZCCHC2
Column: Table1.xlsx-S2-Unnamed_4

Genes (20): CCL3L1 CD72 CLEC5A FOXP3 ITGA4 L1CAM LIPA LRP1 LRRC42 MARCO MMP12 MNDA MRC1 MS4A6A PELO PLEK PRSS23 PTGIR ST8SIA4 STAB1
Column: Table1.xlsx-S2-Unnamed_5

Genes (36): ADA2 B3GAT1 BCL6 CD200 CD83 CD84 CDK5R1 CEBPA CHST12 CLEC10A CLEC4A CLIC3 CSF1R CTSS DPP4 FGF2 GPR18 IVNS1ABP KIR2DL2 LGMN LRRC32 MC5R MICA NCAM1 NCR2 NRP1 PDCD1 PDCD1LG2 PDCD6 PRDX1 RAE1 RAET1E SIGLEC7 SIGLEC9 SYNM TYRO3
Column: Table1.xlsx-S2-Unnamed_6

Genes (76): ADAM8 AHCYL2 ALCAM B3GALNT1 BBS12 BST1 CALD1 CD151 CD47 CD48 CD52 CD53 CD59 CD6 CD68 CD7 CD70 CD96 CFHR3 CHRM3 CLEC7A COL23A1 COL4A4 COL5A3 DAB1 DLEU7 DOC2B DUSP14 EMP1 ENC1 F12 FBXO30 FCGR2C FURIN GAB3 GATM GFPT2 GPR25 GREM2 HAVCR1 HSD11B1 HTR2B HUNK ICAM3 IGF2 IL12A IRF1 ITGB4 LTC4S MAN1B1 MDH1 METRNL MMD MOCOS P2RX5 RCSD1 RETREG1 RGS16 RYR1 SAV1 SELE SELP SH3KBP1 SIGLEC10 SIT1 SKAP1 SLC35B3 STAC TBX21 THUMPD2 TIGIT TLR8 TNFRSF1A TRAF1 TRAF3IP2 ZEB2
Column: Table1.xlsx-S2-Unnamed_7

Genes (27): ABCA1 ABCB1 ADAMTS12 ANK1 ANKRD22 B3GALT2 C2CD4A C2CD4B CA2 CAMTA1 CCR9 CD40 CEACAM3 DRC2 IFT80 IL17A IL17C IL17F IL17RA IL17RC IL17RE IL23A ILDR1 LONRF3 PTGDR2 SH2D6 TNIP2
Column: Table1.xlsx-S2-Unnamed_8

Genes (29): ASB2 BIRC5 CDC25C CDC7 CENPF CSRP2 CXCR6 DAPK1 DHFR DLC1 DNAJC12 DUSP6 EVI5 GATA3 GNAI1 GSTA4 HELLS IL26 LAIR2 LAMP3 NRP2 OSBPL1A PDE4B PHLDA1 PLA2G4A RAB27B RBMS3 RNF125 TMPRSS3
Column: Table1.xlsx-S2-Unnamed_9

Genes (35): ABCD1 ACTR3 ATP5F1B ATP5MG ATP6V1A BCL2L1 C1QB C1QC CAPG CCL3L3 CCNA1 CD207 CD302 CEACAM8 CLEC4C HLA-DQA2 NOS2 RAB1A RHOA SIGLEC5 SLA SLAMF9 SLC25A37 SNURF SPCS3 SRA1 TNFAIP2 TNFRSF6B TNFSF14 TREM1 TREML1 TREML4 UBD VNN2 XPO6
Column: Table1.xlsx-S2-Unnamed_10

Genes (37): ABAT BCL11B C5orf15 CDH3 CDHR1 CLIC2 COX7A2L CREB3L4 CSF1 CSNK2A2 CSTA CSTB CTPS1 CTSD CYP27B1 DCAF12 DYNLL1 EIF3M ELMOD3 ENTPD5 FST GATA2 GMPR GPR137B HDC HDGFL2 HEY1 HOXA1 HS2ST1 HS3ST1 KRT86 METTL21A MLST8 MYL6B NAA16 SMCO4 TOGARAM2
Column: Table1.xlsx-S2-Unnamed_11

Genes (16): AKR7A3 CYP27A1 DDX55 DYRK2 GPRC5C GRIN1 HLA-E IL21R KIR2DS1 KIR2DS2 KIR2DS5 NOTCH3 PORCN PSMC4 RPL37A UPP1
Column: Table1.xlsx-S2-Unnamed_12

Genes (16): ADGRE3 DACH1 DAPK2 DEPDC5 FOSB GIPR GPR183 GPR65 IL5RA IRAG2 NR4A3 P2RY14 PDE6C PKD2L2 RRP12 ST3GAL6
Column: Table1.xlsx-S2-Unnamed_13

Genes (23): ACADM AHCYL1 ALDH1A2 ALDH3A2 ALDH9A1 ALOX15 AMPD2 AMT ARL1 ATIC ATP5F1A C1orf162 CAPZA1 CLTB CSF3R INPP5F LILRA5 PLAU RAB38 RDX RRAGD SLC18A2 TACSTD2
Column: Table1.xlsx-S2-Unnamed_14

Genes (33): AIF1 BASP1 C5AR2 CCL1 CCL14 CCL23 CCL26 CD300LB CD4 CNR1 CNR2 CRYBB1 EIF1 EIF4A1 FES FPR1 FPR2 FRAT2 FRMD4A FZD2 GASK1B GPR27 HK3 HNMT HRH1 IGSF6 MS4A2 NME8 NPL RNASE2 SLC15A3 VNN1 WNT5B
Column: Table1.xlsx-S2-Unnamed_15

Genes (17): ADAMTS3 ARHGAP15 CMA1 CPA3 CPM CTSG EGR3 FCN1 FTL HSPA6 ITGA9 PILRA PTGS2 RNASE3 S100A4 SIGLEC8 SLC6A4
Column: Table1.xlsx-S2-Unnamed_16

Genes (20): CCR2 CD14 CD2 CD86 CXCR4 FCGR2A FCGR2B FCGR3A FERMT3 GPSM3 IL18BP IL4R ITGAL ITGAM PARVG PSAP PTGER2 PTGES2 S100A8 S100A9
Column: Table1.xlsx-S2-Unnamed_17

Genes (20): ACTG1 ANXA5 ASGR1 ASGR2 ATP6V1B2 CD1D CFL1 CFP CTBS DAZAP2 HIVEP2 IKZF1 MARCKSL1 MBP MMP15 PNPLA6 PQBP1 TEX264 TMBIM6 UPK3A
Column: Table1.xlsx-S2-Unnamed_18

Genes (33): AKT3 AXL BCL2 BST2 CDC5L CDH2 CRTAM CSF2RA CTSZ CXCL1 CYRIA CYTH1 DAXX DGKH DLL4 DPYD ERBB3 F11R FASLG FCGR1A FGF18 FN1 FSTL1 FUCA1 FUT5 FZR1 GBP3 GLS2 GRB2 IGFBP5 KANK2 LDB3 LST1
Column: Table1.xlsx-S2-Unnamed_19

Genes (44): ADGRE1 BTN2A2 CCDC88A CD101 CD109 CLEC1A CNPY3 CNPY4 CREB1 CRTC2 CRTC3 CSF2 FOSL1 FUT4 HSPA4 HSPB6 ICAM2 IL32 ISM2 ITIH2 KDM4C KIR2DL1 KIR2DL3 KIR2DS4 KIR3DL1 KIR3DL2 KIRREL3 KLRC1 KLRG1 LAMP2 LILRB5 MICB NCR1 NFATC2IP PDPN SDCBP SLC7A7 SPP1 THBD TREM2 TSLP UBASH3A VCAM1 YBX2
Column: Table1.xlsx-S2-Unnamed_20

Genes (17): APOBEC3A BTNL8 CASP5 CDA CHST15 CREB5 CXCR1 CXCR2 FFAR2 HAL INKA2 MAK MGAM MMP25 S100A12 STEAP4 TNFRSF10C
Column: Table1.xlsx-S2-Unnamed_21

Genes (32): ABTB1 CBX6 CD300LF DAB2 DDX17 EMP3 ENG FCAR GABARAP GPX1 HIGD1A IDH3A IGF1 IL3RA ITGA2B KLHL21 KRT23 MAGED1 MSRB1 NUCB2 OFD1 OGT PDIA4 PHRF1 PROK2 RALB RETNLB RNF141 SEC14L1 SERTAD2 SIRPA TMED2
Column: Table1.xlsx-S2-Unnamed_22

Genes (10): BACH2 BANK1 BLK BTLA CD79A CD79B FCRL1 FCRL3 HVCN1 RALGPS2
Column: Table1.xlsx-S3-Unnamed_1

Genes (9): CD68 CLEC5A CYBB FUCA1 GPNMB HS3ST2 LGMN MMP9 TM4SF19
Column: Table1.xlsx-S3-Unnamed_5

Genes (9): EVI2B HSD17B11 KDM6B MEGF9 MNDA NLRP12 PADI4 SELL TRANK1
Column: Table1.xlsx-S3-Unnamed_7

Genes (10): CLEC4C CXCR3 GZMB IL3RA IRF7 IRF8 LILRA4 PHEX PLD4 PTCRA
Column: Table1.xlsx-S3-Unnamed_9

Genes (8): CD38 CSF2 CTLA4 IFNG IL12RB2 LTA STAT4 TBX21
Column: Table1.xlsx-S3-Unnamed_12

Genes (6): CXCR6 GATA3 IL26 LAIR2 PMCH SMAD2
Column: Table1.xlsx-S3-Unnamed_13

Genes (119): ACAP1 ARHGAP15 ARHGAP25 ARHGAP30 ARHGAP9 CCL5 CCR2 CCR7 CD2 CD247 CD27 CD28 CD38 CD3D CD3E CD3G CD40 CD48 CD52 CD53 CD6 CD79A CD86 CD8A CFH CFHR1 CLEC2D CORO1A CSF2RB CST7 CYBB DOCK11 DOCK2 DOK2 EVI2B F5 FCRL3 FCRL5 FYB1 GIMAP4 GIMAP5 GIMAP6 GIMAP7 GLYR1 GPR171 GPR18 GPSM3 GZMK HCLS1 HCST ICOS IFFO1 IKZF1 IL10RA IL16 IL2RB IL2RG IL7R INPP5D IRF4 ITGA4 ITK ITM2C KLHL6 KLRD1 KLRK1 LAT LAX1 LCK LCP2 LILRB1 LPXN LY9 MAL MFNG MPEG1 MS4A1 MS4A6A MZB1 NCF4 NCKAP1L NLRC3 P2RY8 PAG1 PARVG PAX5 PIK3CD PLAC8 PLEK PRKCB PRKCQ PTPRC PTPRCAP PVRIG RIPOR2 SASH3 SELL SELPLG SH2D1A SIRPG SIT1 SLAMF1 SLAMF6 SPNS1 STAT4 STK10 TARP TBC1D10C TBX21 TCL1A THEMIS2 TIGIT TLR1 TNFRSF4 TRAF3IP3 TRAT1 VAMP5 XCL1 XCL2
Column: Table1.xlsx-S3-Unnamed_14

Genes (70): ACP5 ACSL4 ADAT2 ADPRH AHCYL1 ANKRD10 BATF BCL2L1 CADM1 CASP1 CCR8 CD177 CD274 CHRNA6 CHST2 CHST7 CSF1 CSF2RB CTLA4 CTSC ENTPD1 ERI1 ETV7 FKBP1A GCNT1 GRSF1 HS3ST3B1 HSDL2 HTATIP2 ICOS IKZF2 IL12RB2 IL1R1 IL1R2 IL21R JAK1 KSR1 LAPTM4B LAX1 LAYN LEPROT LIMA1 LTA LY75 MAGEH1 NAB1 NDFIP2 NETO2 NFAT5 NFE2L3 NPTN PTPRJ RNF145 RRAGB SLC35F2 SOCS2 SSH1 SSTR3 TFRC THADA TIGIT TMEM184C TMPRSS6 TMT1A TNFRSF18 TNFRSF4 TRAF3 VDR ZBTB38 ZNF282
Column: Table1.xlsx-S3-Unnamed_15

Genes (5): CD274 LGALS9 NECTIN3 PDCD1LG2 VSIR
Column: Table1.xlsx-S3-Unnamed_16

Genes (11): CD40 CD58 CD70 ICOSLG SLAMF1 TNFSF14 TNFSF15 TNFSF18 TNFSF4 TNFSF8 TNFSF9
Column: Table1.xlsx-S3-Unnamed_17

Genes (259): BMP1 BMP10 BMP15 BMP2 BMP2K BMP3 BMP4 BMP5 BMP6 BMP7 BMP8A BMP8B BMPER BMPR1A BMPR1B BMPR2 CCL1 CCL11 CCL13 CCL14 CCL15 CCL16 CCL17 CCL18 CCL19 CCL2 CCL20 CCL21 CCL22 CCL23 CCL24 CCL25 CCL26 CCL27 CCL28 CCL3 CCL3L1 CCL3L3 CCL4 CCL4L1 CCL5 CCL7 CCL8 CCR1 CCR10 CCR2 CCR3 CCR4 CCR5 CCR6 CCR7 CCR8 CCR9 CCRL2 CSF1 CSF1R CSF2 CSF2RA CSF2RB CSF3 CSF3R CX3CL1 CX3CR1 CXCL1 CXCL10 CXCL11 CXCL12 CXCL13 CXCL14 CXCL16 CXCL17 CXCL2 CXCL3 CXCL5 CXCL6 CXCL8 CXCL9 CXCR1 CXCR2 CXCR3 CXCR4 CXCR5 CXCR6 EPO EPOR HACL2 IFNA1 IFNA10 IFNA13 IFNA14 IFNA16 IFNA17 IFNA2 IFNA21 IFNA4 IFNA5 IFNA6 IFNA7 IFNA8 IFNAR1 IFNAR2 IFNB1 IFNE IFNG IFNGR1 IFNGR2 IFNK IFNL1 IFNL2 IFNL3 IFNLR1 IFNW1 IL10 IL10RA IL10RB IL11 IL11RA IL12A IL12B IL12RB1 IL12RB2 IL13 IL13RA1 IL13RA2 IL15 IL15RA IL16 IL17A IL17B IL17C IL17D IL17F IL17RA IL17RB IL17RC IL17RD IL17RE IL17REL IL18 IL18BP IL18R1 IL18RAP IL19 IL1A IL1B IL1R1 IL1R2 IL1RAP IL1RAPL1 IL1RAPL2 IL1RN IL2 IL20 IL20RA IL20RB IL21 IL21R IL22 IL22RA1 IL22RA2 IL23A IL23R IL24 IL25 IL26 IL27 IL27RA IL2RA IL2RB IL2RG IL3 IL31 IL31RA IL32 IL33 IL33R IL34 IL36A IL36B IL36G IL36R IL36RN IL37 IL38 IL3RA IL4 IL4I1 IL4R IL5 IL5RA IL6 IL6R IL6ST IL7 IL7R IL9 IL9R ILDR1 ILDR2 ILF2 ILF3 ILK ILKAP NOCT TGFA TGFB1 TGFB1I1 TGFB2 TGFB3 TGFBI TGFBR1 TGFBR2 TGFBR3 TGFBRAP1 TIPE1 TIPE2 TIPE3 TNF TNFAIP1 TNFAIP2 TNFAIP3 TNFAIP6 TNFAIP8 TNFRSF10A TNFRSF10B TNFRSF10C TNFRSF10D TNFRSF11A TNFRSF11B TNFRSF12A TNFRSF13B TNFRSF13C TNFRSF14 TNFRSF17 TNFRSF18 TNFRSF19 TNFRSF1A TNFRSF1B TNFRSF21 TNFRSF25 TNFRSF4 TNFRSF6B TNFRSF8 TNFRSF9 TNFSF10 TNFSF11 TNFSF12 TNFSF12-TNFSF13 TNFSF13 TNFSF13B TNFSF14 TNFSF15 TNFSF18 TNFSF4 TNFSF8 TNFSF9 TPO XCL1 XCL2
Column: Table1.xlsx-S3-Unnamed_18

Genes (47): ADORA2A BTLA BTNL2 CD160 CD200 CD200R1 CD244 CD27 CD274 CD276 CD28 CD40 CD40LG CD44 CD48 CD70 CD80 CD86 CTLA4 HAVCR2 HHLA2 ICOS ICOSLG IDO1 IDO2 KIR3DL1 LAG3 LAIR1 LGALS9 NRP1 PDCD1 PDCD1LG2 TIGIT TMIGD2 TNFRSF14 TNFRSF18 TNFRSF25 TNFRSF4 TNFRSF8 TNFRSF9 TNFSF14 TNFSF15 TNFSF18 TNFSF4 TNFSF9 VSIR VTCN1
Column: Table1.xlsx-S3-Unnamed_19

Genes (20): HFE HLA-A HLA-B HLA-C HLA-DMA HLA-DMB HLA-DOA HLA-DOB HLA-DPA1 HLA-DPB1 HLA-DQA1 HLA-DQA2 HLA-DQB1 HLA-DQB2 HLA-DRA HLA-DRB1 HLA-DRB5 HLA-E HLA-F HLA-G
Column: Table1.xlsx-S3-Unnamed_21

Genes (15): CCL5 CD19 CD8B CXCL10 CXCL13 CXCL9 GNLY GZMB IFNG IL12A IL12B IRF1 PRF1 STAT1 TBX21
Column: Table1.xlsx-S3-Unnamed_22

Genes (40): AIM2 ANXA1 BLNK BST2 CCND1 CD14 CD276 CD44 CXCL10 CXCL9 HMOX1 ICAM1 IFIT1 IFIT2 IFIT3 IFITM3 IL1RN IL33 ISG15 ITGA2 LGMN MMP7 MX1 MX2 NOX1 OAS1 OAS2 OAS3 PLA2G2A PLA2G2D PLAT PLAUR PPARG PTGES REL RETNLB SCARB1 TIRAP TLR2 TNFRSF12A
Column: Table1.xlsx-S3-Unnamed_24

Genes (10): BTLA CD160 CD244 CD274 CTLA4 HAVCR2 LAG3 LAIR1 TIGIT VSIR
Column: Table1.xlsx-S3-Unnamed_25

Genes (13): CD2 CD226 CD27 CD28 CD40LG ICOS SLAMF1 TNFRSF18 TNFRSF25 TNFRSF4 TNFRSF8 TNFRSF9 TNFSF14
Column: Table1.xlsx-S3-Unnamed_26

Genes (10): DDX4 IFIT1 IFIT2 IFIT3 IRF7 ISG20 MX1 MX2 RSAD2 TNFSF10
Column: Table1.xlsx-S3-Unnamed_27

Genes (977): A2M ABCC8 ABCD2 ABCD3 ABHD6 ABLIM3 ACACB ACKR1 ACO2 ACOT11 ACOX1 ACSL6 ACTBL2 ACTG2 ACTL6B ACTN2 ACTR3B ADA ADAM23 ADCY5 ADD2 ADGRA1 ADGRB1 ADGRB3 ADGRL2 ADGRL3 ADGRV1 ADRB2 ADSL AEN AGAP3 AGXT AHCY AHCYL2 AHNAK AIF1 AIFM3 AJUBA AK5 AKAP12 AKAP4 AKAP5 AKAP9 AKR1B10 AKR1B15 AKR1C1 AKR1C2 AKR1C3 AKR1C4 AKR1E2 ALDH1A1 ALDH1L1 ALDH4A1 ALK AMER2 AMPD2 AMPH ANK2 ANK3 ANKS1B ANLN AP3B2 AP3M2 AP3S2 APOD APPL2 AQP4 ARC ARHGAP33 ARHGAP44 ARHGEF10 ARMC10 ARPC1B ARRB1 ASF1B ASIC1 ASPM ASTN1 ATAD2 ATAD3B ATAD3C ATAT1 ATIC ATL1 ATP1A2 ATP1A4 ATP1B2 ATP2A1 ATP2B2 ATP2B3 ATP2B4 ATP6V1E2 ATP6V1G2 ATP8A1 ATP8A2 AURKA AURKB AXIN2 AZGP1 BAALC BBS1 BCAS1 BCL2 BGN BICD1 BIRC5 BLM BNC2 BOP1 BRCA1 BRCA2 BRIX1 BRSK2 BYSL C1QA C1QC C1orf21 C2orf72 C3 CA1 CA2 CA4 CACNA1A CACNA1B CACNA2D1 CACNA2D3 CACNB1 CACNG8 CAD CADPS CAMK1D CAMK2A CAMK2B CAMKV CAMP CAND2 CAP2 CAPN5 CBFB CBX2 CBX3 CBX4 CBX6 CCDC141 CCDC85B CCDC86 CCL21 CCNA1 CCNA2 CCNB1 CCNF CCSAP CCT2 CCT3 CCT6A CDC14A CDC20 CDC25A CDC25B CDC25C CDC6 CDCA4 CDCA8 CDH10 CDH11 CDK1 CDK2 CDK5RAP3 CDKN1A CDKN2A CDKN3 CEND1 CENPA CENPF CENPU CEP55 CEP72 CEP83 CFD CFL2 CGAS CHAF1B CHCHD6 CHD5 CHD7 CHEK1 CHKB CHL1 CHP1 CHRM1 CIP2A CIT CKAP2 CKB CKMT1B CLIC2 CLIC3 CLIC5 CLIP3 CLMN CLU CMSS1 CNKSR2 CNN2 CNTN1 CNTN2 CNTN3 CNTN6 COL1A1 COL4A6 CORO2A CORO2B CP CPAP CPEB1 CPEB3 CPNE5 CPNE6 CPT1A CPVL CRABP1 CRAT CRIPTO CRTAC1 CRYAB CSE1L CSF1R CSNK1E CSRP1 CST1 CTNNA2 CTNND2 CTPS1 CYBRD1 CYP46A1 DAAM2 DACT3 DAPK1 DCAF13 DCLK1 DCLK2 DCX DDIT4 DDN DDX10 DDX11 DDX21 DDX25 DDX31 DDX39A DDX43 DDX55 DDX56 DES DGKB DHRS11 DHX34 DIAPH3 DIRAS2 DIXDC1 DKC1 DLG2 DLGAP1 DLGAP2 DLGAP5 DMD DMKN DNAAF4 DNAJB4 DNAJB5 DNAJC2 DOCK10 DOCK2 DONSON DPP10 DPP6 DPYD DSG1 DTL DTNA DXO DYNC1I1 DYRK3 DZIP1 ECI2 EEF1A2 EEF1AKMT1 EEF1E1 EGF EHD2 EIF2S2 EIF2S3 EIF3B EIF4A1 EIF4EBP1 EIF5A2 ELAVL2 ELAVL3 ELAVL4 ELFN1 ELMO1 ENPP6 EPB41L3 EPHA4 ERCC6L ESPL1 ESR1 EXOSC2 EXOSC3 EXOSC4 EXOSC5 EXOSC7 EXOSC8 EZH2 F5 FAM107A FAM110B FAM161A FAM241B FAM53A FANCA FANCD2 FANCI FASN FBLL1 FBXO2 FBXO41 FERMT2 FEZ1 FGB FGF10 FGF2 FGFR1 FGFR2 FGG FHL1 FIGN FIGNL1 FKBP1B FLI1 FLNA FLNC FMN2 FMNL2 FOLR2 FOSL1 FOXH1 FRRS1L FTSJ1 GABRA1 GABRA2 GABRA3 GABRB2 GABRB3 GAD1 GALNT17 GAP43 GAS7 GATA1 GFRA2 GIMAP5 GLI3 GLIPR2 GNA11 GNAI1 GNAL GNAO1 GNG12 GNG2 GNG7 GNL3 GOLGA7B GPER1 GPM6A GPM6B GPRIN2 GPSM2 GPT GRB7 GRIA1 GRIA2 GRIA3 GRIA4 GRIN1 GRIN2A GRIN2B GRIN2D GRM2 GRPEL2 GSDMA GSN GSTA1 GSTA2 GSTM2 GSTM3 GTF2F2 GTPBP4 HACD3 HAPLN1 HAPLN3 HAUS6 HCK HDAC8 HDAC9 HEATR1 HECW1 HECW2 HEPACAM HEPHL1 HFM1 HGH1 HIF3A HIGD1A HM13 HMGA1 HMGCS2 HMMR HNRNPA1L3 HOMER1 HOMER2 HPCA HPGDS HSP90AB1 HSPA1A HSPA2 HSPA4L HSPA6 HSPB3 HSPB8 HSPD1 HSPE1 HSPH1 IGF2BP1 IGF2BP3 IGLL5 IL1RAPL1 IMPA1 INA INO80B IP6K3 IPO4 IPO5 IQCN IQSEC3 ITM2C ITPKA ITPR1 JAKMIP2 JPH3 JPH4 KANK2 KAT2B KBTBD11 KCNA1 KCNA2 KCNA3 KCNAB1 KCNB1 KCNIP4 KCNMA1 KCNQ2 KCTD12 KCTD8 KHDRBS2 KIAA0513 KIAA1549 KIAA1549L KIF11 KIF13B KIF14 KIF15 KIF18A KIF19 KIF20B KIF23 KIF2C KIF5A KIF5C KIFC1 KIT KLF4 KPNA2 KRT1 KRT17 KRT6A KRT7 L1CAM L1TD1 LCP1 LDHB LGALS3 LGALS7B LGI1 LGI3 LIF LIMA1 LMNB2 LMTK3 LPCAT4 LPP LRFN1 LRFN5 LRRC7 LRRC73 LRRK2 LRRTM1 LRRTM2 LRRTM3 LRRTM4 LY6H LYAR LYNX1 LZTS1 LZTS3 MAD2L1 MAD2L2 MAGI2 MAGI3 MAGOHB MAOA MAOB MAP1A MAP1B MAP2 MAP6 MAPK10 MAPK3 MAPK4 MAPT MARCKS MAT1A MCM2 MCM3 MCM4 MCM6 MCM7 ME1 METTL1 MEX3A MEX3D MGLL MICU3 MINDY4 MKI67 MLIP MMRN2 MPP2 MPP3 MPP7 MRPL17 MSI2 MSRA MTAP MTERF3 MTHFD1L MTHFD2 MTUS1 MYH11 MYO1D MYO5A NACA2 NAP1L1 NAT10 NBEA NCAM1 NCAM2 NCAN NCAPD3 NCAPG2 NCKAP1L NDNF NDRG1 NDRG2 NDUFA13 NDUFV2 NEBL NECAB2 NEDD4L NEDD9 NEFH NEFL NEFM NEGR1 NEK2 NEO1 NEU4 NEURL1 NEXN NFASC NGB NIFK NKAPL NKRF NLE1 NLGN3 NME1 NME2 NOB1 NOC3L NOL6 NOLC1 NOP16 NOP2 NOP56 NOP58 NOS1 NPM1 NPM2 NPM3 NPTX1 NR3C1 NR5A1 NRG1 NRG2 NRXN1 NRXN2 NTMT1 NTN1 NTNG1 NUF2 NUP155 NUP210 NXT1 NYAP1 OASL ODC1 OGDHL OGN OLFM1 OLFM3 OMG ORC1 OTUD6B P2RX1 P2RX2 P2RY12 PABPC1 PABPC1L PABPC3 PABPC5 PACSIN1 PACSIN2 PACSIN3 PADI2 PAG1 PAICS PAK5 PAK6 PALM PAM16 PAX5 PBXIP1 PC PCDH10 PCDH7 PCDHA4 PCDHGC4 PCID2 PCLAF PCLO PCNA PCSK6 PDCD4 PDE1A PDE1B PDE2A PDE3A PDE8A PDF PDGFRA PEG10 PFDN4 PFDN5 PGM5 PHF24 PHGDH PHLDB2 PHYHIP PIWIL1 PKP1 PLA2G4E PLCD1 PLCD3 PLCL2 PLEKHG6 PLK1 PLK4 PLP1 PLPP3 PLS3 PLXNA1 PLXNA2 PLXNA3 PNO1 PNPT1 POLR1B POLR1C POLR1D POP1 POU2AF1 POU3F4 POU4F1 PPA1 PPAN PPFIA4 PPIL1 PPM1H PPP1R12B PPRC1 PRC1 PRDX4 PRDX6 PRICKLE2 PRIM1 PRKAA2 PRKACB PRKAR2B PRKCB PRKCG PRKDC PRKG2 PRKN PRMT1 PRPH PRR36 PRR5L PRR7 PRRT1 PRX PSD PSMA2 PSMA7 PSMC3IP PTCRA PTK2B PTK7 PTN PTPRF PTPRS PTPRT PTPRU PTPRZ1 PTTG1 PUM3 PURG PUS1 PYCR1 PYCR3 PYGM PYHIN1 RAB15 RAB36 RAB3B RAB3C RAB6B RAB6C RACGAP1 RAE1 RALYL RAN RANBP1 RAP1A RBFOX1 RBFOX3 RBM28 RBM47 RBPMS2 RCC1 RCL1 REEP2 RELN REXO5 RFC3 RFC4 RGR RGS7BP RGS9 RIMBP3 RIMS1 RIMS2 RIMS4 RNASEL RNF32 ROBO2 RPF2 RPH3A RPL10L RPL36A RPN2 RPP40 RPS17 RPS21 RRM2 RRP1 RRP12 RRP9 RRS1 RTN1 RTN4RL1 RTN4RL2 RUNX1 RUVBL1 RYR3 S100A1 S100A11 S1PR1 S1PR5 SBSN SCD SCIN SCN2B SEC14L2 SERPINH1 SFRP2 SFXN3 SGIP1 SGK2 SGO1 SGSM1 SH3BP1 SH3GL2 SH3GL3 SHISA6 SHISA7 SHMT2 SIGMAR1 SIM2 SLC10A2 SLC12A2 SLC15A1 SLC17A7 SLC1A2 SLC25A20 SLC2A1 SLC2A4 SLC3A2 SLC4A1 SLC4A10 SLC4A4 SLC4A8 SLC6A1 SLC7A11 SLC8A2 SMCHD1 SMPD3 SMYD5 SNAI1 SNAP25 SNAP91 SNCG SNRPB SNRPF SNTB1 SORBS1 SORBS2 SORD SOX14 SPAG5 SPART SPC25 SPDL1 SPECC1 SPECC1L SPEG SPHK1 SPHKAP SPICE1 SPOUT1 SPTBN2 SPTBN4 SRCIN1 SRI SRM SST SSTR3 STIL STK31 STOM STUM STX1A SUCLG2 SUV39H1 SUV39H2 SYN2 SYNE1 SYNGR1 SYNPO SYP SYT11 SYT2 SYT5 SYT7 TACC3 TAGLN3 TAMM41 TBC1D24 TBC1D31 TCEA3 TCOF1 TCP11L1 TEKT2 TERT TEX10 TF TGIF1 THSD7A THY1 TIAM1 TKT TMEM132B TMEM35A TMEM97 TMOD1 TMOD2 TNR TNXB TOM1L2 TOMM34 TOP1MT TOP2A TP53I3 TP73 TPM2 TRAP1 TRIB3 TRIM71 TRMT1 TROAP TRPC7 TRPM3 TRPM5 TSKS TTC28 TTK TUBB2A TUBB2B TUBB3 TUBB4A TUSC3 TWIST1 TWNK TYRO3 UBE2C UBTD1 UCHL1 UGDH UGP2 UHRF1 UNC13C URB1 URB2 USP2 UTP14A UTP20 UTP4 VARS2 VCAN VGF VILL VSNL1 WASF3 WDHD1 WDR12 WDR4 WDR43 WDR62 WDR7 WDR74 WDR75 XIRP1 XPO5 XPOT YPEL4 ZC3H8 ZCCHC12 ZMAT4 ZNF671
Column: Table1.xlsx-S5-Unnamed_2

Genes (253): ABCD3 ABHD6 ABLIM3 ACOX1 ACSL6 ACTR3B ADCY5 ADD2 ADSL AGAP3 AHCY AHNAK AKAP12 AKR1C1 APOD ARC ARHGAP44 ARRB1 ASF1B ASTN1 ATP2A1 ATP2B4 ATP6V1G2 ATP8A2 AURKA AURKB BGN BICD1 BIRC5 BNC2 BRCA1 CACNA2D1 CACNB1 CADPS CAMK2B CCNA1 CCNA2 CCNB1 CCNF CCT2 CDC20 CDC25A CDC25C CDH10 CDK1 CDK2 CDKN2A CDKN3 CEND1 CENPA CENPU CEP55 CFL2 CHAF1B CHCHD6 CHEK1 CHL1 CLIP3 CLMN CLU CMSS1 CNTN1 CORO2B CPEB1 CRAT CRTAC1 CRYAB CSE1L CTPS1 CYBRD1 DAAM2 DACT3 DAPK1 DCLK1 DCLK2 DDX39A DIRAS2 DLG2 DLGAP5 DMKN DNAJB4 DNAJB5 DPP6 DTNA DYNC1I1 DZIP1 EHD2 EIF2S2 ELFN1 ERCC6L ESPL1 EXOSC7 EZH2 FAM53A FANCD2 FASN FERMT2 FGB FGF2 FGFR1 FGG FHL1 FIGN FIGNL1 FLNA FLNC FMNL2 FOLR2 GAP43 GLI3 GNG7 GNL3 GPM6A GPSM2 GRIA2 GRM2 GSN HDAC9 HMMR HSPA6 HSPB8 HSPE1 JPH3 KANK2 KCNB1 KCNQ2 KIF11 KIF15 KIF2C KPNA2 KRT6A L1CAM LMNB2 LPCAT4 LPP LRFN1 LRRTM1 LRRTM4 LY6H LYAR LYNX1 MAD2L1 MAP1A MAP1B MAP2 MAP6 MCM2 MCM6 MCM7 METTL1 MICU3 MKI67 MPP2 MPP7 MYH11 NCAN NCAPG2 NDRG1 NEBL NECAB2 NEGR1 NEO1 NLE1 NME1 NOB1 NOP16 NOS1 NPM1 NRG1 NTNG1 ODC1 OGDHL ORC1 PABPC5 PAICS PALM PAX5 PBXIP1 PCNA PDE2A PEG10 PHLDB2 PLK1 PLK4 POP1 POU4F1 PPA1 PPFIA4 PPIL1 PPM1H PRICKLE2 PRIM1 PRMT1 PRPH PSMA7 PTPRU PTPRZ1 PTTG1 PUS1 RAB15 RAB36 RAB6B RACGAP1 RAN RANBP1 RCC1 REEP2 RFC4 RIMS2 RPN2 RPS21 RRM2 RRP9 S100A1 S100A11 SERPINH1 SFRP2 SH3GL3 SLC12A2 SLC17A7 SLC2A1 SLC6A1 SNAI1 SNAP25 SNAP91 SNRPF SPAG5 SPC25 SPHK1 SRI STIL STX1A SUV39H2 SYN2 SYNE1 SYNGR1 SYNPO TACC3 THSD7A TKT TMEM97 TPM2 TRAP1 TROAP TUBB2A TUBB2B TUBB4A UBE2C UCHL1 URB2 WDR4 WDR43 ZMAT4
Column: Table1.xlsx-S6-Unnamed_2

Paper: PMC11693697
